Paper: PMC10252177
Gene lists read by software from the paper's tables and supplementary files (Rummagene). Names were converted to human gene symbols, whatever the organism studied; row order is not kept.

Column: 41467_2023_38682_MOESM7_ESM.xlsx-Known_obesity_markers-Protein
Caption: type II interferon signaling module that have been associated with the process described as “inflammaging”2**5**  Supplementary Data 5
Genes (650): AASDHPPT, ABHD14A, ABL1, ACADL, ACP5, ACSL1, ACVR1B, ACY1, ACYP2, ADA, ADAM19, ADAMTS15, ADAMTS4, ADCYAP1, ADH4, ADSS1, AFM, AIF1, AIMP1, AKR1A1, AKR1C2, AKT2, ALCAM, ALDH1A1, ALDOC, ALKAL2, ALPL, ANAPC7, ANG, ANGPT1, ANGPT2, ANGPTL1, ANOS1, APBB1IP, APCS, APOE, APOL1, APOM, ARHGAP30, ARHGAP36, ARHGEF10, ARHGEF2, ASAH1, ASL, ATAD2, ATG7, ATP1B1, B2M, BATF3, BDNF, BIRC3, BIRC5, BIRC7, BMP1, BOLA2, C1RL, C1S, C2, C3, C3orf52, C4A, C5, C5orf15, C9, CALCA, CAMK2A, CANT1, CANX, CARTPT, CASP8, CBS, CBX5, CBX7, CCDC80, CCL13, CCL14, CCL16, CCL18, CCL19, CCL2, CCL20, CCL21, CCL22, CCL25, CCL28, CCL3, CCL3L1, CCL4, CCL7, CCN1, CCNA2, CCNB1, CCNH, CD163, CD207, CD226, CD300C, CD300LF, CD38, CD4, CD63, CD80, CD84, CD96, CDC42BPA, CDCP1, CDH12, CDH6, CDK1, CDK2, CDK2AP1, CDY1, CEP57, CERS5, CFB, CFD, CFH, CFI, CFP, CGA, CHKB, CHRD, CHST14, CHST2, CHST3, CILP, CLEC2L, CLEC4C, CLEC6A, CLMP, CLPSL2, CLSTN3, CMPK1, CNTNAP1, COL1A1, COL23A1, COL28A1, COL6A3, COPS2, COX8A, CPM, CRABP2, CRAT, CREBBP, CREG1, CRELD1, CRIPTO, CRISP3, CRISPLD2, CRKL, CRP, CRYZ, CRYZL1, CSAG1, CSF1, CSNK2A1, CST7, CTSD, CTSH, CTSL, CTSS, CTSZ, CUBN, CXADR, CXCL10, CXCL3, CYP46A1, DARS1, DCK, DCN, DEFA1, DEFB103A, DEFB107A, DEFB108B, DEFB110, DEFB119, DKKL1, DMP1, DNAJB1, DNAJC15, DNER, DPEP1, DPT, DRAXIN, DSC3, DUSP26, DUSP6, DYNAP, DYNLT3, ECE1, EDN2, EFNB2, EIF2B1, EIF3G, ELANE, ELF5, ELK3, ELOVL5, ENDOU, ENTPD6, ENTREP1, EPHA10, EPHB4, EPOR, ERO1B, ERP29, ESM1, ETNK1, F10, F9, FABP3, FABP4, FABP5, FAF2, FAH, FAM107A, FAM107B, FAM151A, FAM171A1, FAM171B, FAM20A, FATE1, FCER2, FCN2, FCN3, FCRL2, FGF1, FGF10, FGF17, FGF21, FGF23, FLT3LG, FN1, FNDC5, FOXC2, FSTL3, FTCD, FTH1, FTMT, FURIN, FYN, G3BP2, GABARAPL1, GAL, GALE, GALNT2, GAPDH, GDF11, GDNF, GFRA1, GGH, GHR, GLP1R, GLTPD2, GNLY, GNS, GOLM1, GPD1, GPT, GRIA4, GRIN2B, GRP, GSTA1, GTF2I, GZMB, HACD2, HAMP, HAVCR2, HBEGF, HCAR2, HDGFL2, HEPACAM2, HGD, HGF, HIBCH, HJV, HMG20A, HMGCR, HMGCS1, HMGN1, HP, HPGD, HS6ST1, HSP90AA1, HSP90AB1, HSPA1A, HSPA8, IBSP, ICAM3, ICOS, IER3IP1, IFI16, IFNA6, IGFBP1, IGFBP2, IGFBP4, IL10RB, IL16, IL17A, IL17B, IL17C, IL17F, IL17RC, IL18, IL18R1, IL1R1, IL1RN, IL2, IL25, IL36A, IL4R, IL6, IL6R, IL7, INHBA, INHBC, INS, INSL6, IRF1, ISCU, ITGA1, ITGB2, ITGB7, JAK2, JPH3, KCNAB2, KDR, KEL, KIAA0040, KIR3DS1, KIRREL3, KITLG, KLB, KLK14, KLK15, KLK5, KLRF1, KNG1, KRAS, KYNU, LAD1, LAIR1, LAMA4, LAT2, LBP, LCK, LCN2, LCORL, LCP1, LDHB, LDLR, LEAP2, LEP, LETMD1, LGALS3BP, LGALS4, LGALS9, LGMN, LIF, LILRA4, LILRA5, LILRB2, LILRB3, LIPA, LMAN2, LOC102724197, LOXL2, LPCAT2, LRPAP1, LRRC19, LRRC4B, LRRTM3, LST1, LTF, LY6G6C, LYG1, LYVE1, MACO1, MADCAM1, MAN1B1, MAP2K2, MAP4K3, MAPK14, MASP1, MATN3, MDH2, MDM2, ME1, MECR, MEF2C, MFAP2, MFAP5, MGP, MICB, MINAR1, MIOX, MMP3, MMP9, MPDZ, MPL, MPO, MRAP, MRAP2, MRC1, MRPL32, MRPL34, MSR1, MTMR6, MUC4, MUL1, MUSK, MXRA8, MYZAP, NAB1, NADK, NAMPT, NANOG, NCF4, NCK1, NCR2, NDUFS4, NEGR1, NFU1, NGFR, NLGN2, NME1, NPNT, NPPB, NPTX2, NR1D2, NRG1, NRN1, NSF, NTN1, NTN4, NUCB1, NUCLEOLIN, NUDT16, NXPH3, NXT1, OAF, OAS1, OIT3, OLFM2, OLFML3, OOSP2, OPALIN, OSCAR, OSM, OXT, PABPC4, PATE1, PAWR, PCBD1, PCDHB10, PCDHGC3, PCDHGC5, PCNA, PDE2A, PDE4D, PDE7A, PDRG1, PFN2, PGAM1, PGLYRP1, PIAS4, PKLR, PLA2G2A, PLA2G5, PLAT, PLBD1, PLEKHA7, PLG, PODXL2, POMC, PON1, PON3, POR, POTEG, POU2F1, PPP2R3A, PRAP1, PRC1, PRCP, PRG4, PRKAA1, PRKCD, PRLH, PROS1, PRPSAP1, PRSS27, PRSS3, PRTN3, PSG6, PSMA1, PSME3, PSPN, PTEN, PTGR1, PTK6, PTPRU, PTX3, PVRIG, PXDN, PYGL, QDPR, QKI, RARRES2, RBM3, RDH16, RECQL, RELT, RET, RETN, RFNG, RHOG, RIPK2, RNASE1, RNASE4, RPL30, RPN1, RPS3, RPS3A, RRBP1, RTN4R, S100A9, SAA1, SAA4, SCARB2, SCD, SCUBE1, SDHAF2, SEC61G, SELE, SELP, SEMA3B, SEMA6C, SEPHS1, SERPINA3, SERPIND1, SERPINE1, SERPINF1, SET, SF3B4, SHBG, SHISAL2B, SIGLEC1, SIGLEC12, SIGLEC7, SIRPB2, SLAMF1, SLC16A3, SLC26A5, SLC35G2, SLC6A14, SMDT1, SMIM24, SNRPF, SOCS3, SORBS3, SPACA3, SPATA20, SPINK13, SPINK6, SPON1, SPTLC1, SRSF6, SSR1, ST3GAL2, ST6GAL1, ST8SIA4, STAT3, STAU1, STC1, STC2, STMN4, STX1A, SULF2, SUMF2, SUSD3, TACO1, TALDO1, TBX5, TDP1, TENM3, TENM4, TFF3, TFPI, TG, TGFB1, TGFB3, THBS2, THBS4, TIE1, TMED4, TMEM154, TMPO, TMPRSS15, TNFRSF12A, TNFRSF14, TNFRSF1A, TNFRSF1B, TNFRSF4, TNFRSF6B, TNFSF10, TNFSF11, TNFSF15, TNFSF9, TOP1, TOR1AIP1, TP53, TPM1, TPPP2, TPT1, TRA, TRH, TSHB, TSLP, TTC17, TTC9B, TXNDC11, TXNRD1, TYK2, UBE2G2, UBQLN4, UBXN4, UGP2, USB1, VAMP4, VAMP5, VAPA, VAPB, VAV3, VEGFA, VNN1, VRK1, VSIG1, VTI1B, WFDC3, WFIKKN1, WFIKKN2, WSCD2, XDH, XG, XPNPEP1, XRCC6, YTHDC1, YWHAE, YWHAG, ZNF180

Column: 41467_2023_38682_MOESM7_ESM.xlsx-Known_age_markers-Protein
Caption: type II interferon signaling module that have been associated with the process described as “inflammaging”2**5**  Supplementary Data 5
Genes (367): AARS1, ABRAXAS2, ACBD7, ACTN1, ACYP2, ADAMTS5, ADH5, AGT, AIFM1, AKR1A1, ALB, ALKBH5, ALOX15B, ANGPT1, ANK2, ANXA1, ANXA2, ANXA6, APBB1, APBB3, APCS, APMAP, APOBEC3G, ARHGAP45, ARHGAP5, ARL11, ASAH1, ASCC1, ASGR2, ATP5PO, AURKA, BAD, BGN, BLMH, BMX, BTK, C9, CA13, CA3, CAP1, CAPG, CAPN3, CBR1, CCL11, CCL14, CCL16, CCL18, CCL27, CCL7, CCT5, CCT8, CD163, CD209, CD27, CD36, CD38, CD47, CD55, CDKN3, CEMIP2, CENPV, CFD, CFI, CGA, CHI3L1, CHIT1, CILP, CIRBP, CKM, CLIC4, CNTNAP1, COL18A1, COQ8B, COTL1, COX5B, CPNE1, CPVL, CRB1, CRIP2, CRISP3, CRK, CRKL, CRLF1, CRLF2, CRP, CRYAA, CSNK2A1, CSPG4, CSRP2, CST1, CST2, CST3, CST5, CTSB, CTSH, CTSZ, CUL4B, CXCL13, CXCL16, DAPP1, DARS1, DARS2, DCAF5, DCN, DCTN2, DCTPP1, DEFB112, DEFB116, DEFB118, DEFB119, DHX58, DLG3, DLX4, DNASE2B, DNER, DNM2, DOK2, DUS4L, DUSP16, DUSP28, DUSP3, EDAR, EFNA4, EFNA5, EHD4, EIF3G, EIF5, EMILIN3, ERP29, ESAM, FABP3, FAF2, FAM107B, FAM163B, FAM3D, FANCL, FAS, FBXO3, FCAR, FDX1, FER, FETUB, FGA, FGF7, FGG, FLRT1, FN1, FSHB, FSTL3, FYN, GAA, GALNT10, GAN, GDF11, GDF9, GFUS, GGA3, GNLY, GNS, GOT1, GPI, GPX7, GRB10, GRB2, GRN, GTF2I, HAPLN1, HDGFL2, HEPHL1, HEXIM2, HIPK3, HNRNPA2B1, HOGA1, HP, HSD17B10, HSP90B1, HSPA1A, HSPB1, IFNB1, IGFBP2, IGFBP4, IGFBP6, IGFBP7, IGFBPL1, IL36R, IL6, IMPA2, INHBA, INPP5B, INSIG1, ITGA2, ITGAV, ITGB5, JAM3, KIAA1549L, KIFBP, KLC1, KLK5, KLK9, KMT5C, KPNA6, KRABD2, L3MBTL2, LAMA1, LAMB1, LAMC1, LAMP3, LAT2, LCMT1, LGALS1, LGALS3, LGALS3BP, LGALS4, LGI3, LHB, LILRB2, LIN7B, LRP1, LRPAP1, MANF, MAP2K2, MAPK1, MAPK14, MAPK3, MB, MESD, MFAP4, MMP13, MTPAP, NAAA, NAP1L1, NAPA, NBL1, NCK2, NLGN4X, NRG2, OSTN, PAFAH1B2, PAK4, PAK6, PAPSS1, PCBP1, PDIA5, PDIA6, PEBP1, PGRMC2, PILRA, PIP4K2A, PLAT, PLAUR, PLD5, PLEK, PLG, PMVK, PNKP, POLM, POSTN, PPIH, PPP2R5A, PRCP, PRKCA, PRMT3, PROS1, PRRG4, PRSS1, PRSS2, PSMB5, PTHLH, PTN, PYGL, RAB31, RARRES2, RBM3, RBM39, RET, RGS10, RGS7, RHOG, RIDA, RNASE3, ROCK2, RPS3A, RPS7, S100A4, S100A7, SAA1, SAP30, SAT1, SBDS, SCARA3, SEC13, SELP, SENP7, SERPINA3, SERPING1, SERPINH1, SFRP1, SGCB, SGTA, SIAE, SIGLEC7, SIRPG, SIRT5, SLC30A5, SLC6A16, SMAD2, SNX4, SNX8, SOD3, SPAG11B, SPARCL1, SPHK1, SPON1, SPR, SRSF6, SRSF7, SSB, SSRP1, ST3GAL5, ST8SIA3, STAB1, STAT1, STAT3, STIP1, STK24, SULT1A3, TBCA, TFF3, TFPI, TGFB1, TGFBI, THBS4, TIMP1, TMED2, TMEM119, TMEM70, TMUB2, TMX2, TNFRSF11A, TNFRSF1A, TNFRSF1B, TNNI2, TP53, TPK1, TPM3, TPM4, TSLP, TWF1, TXN, TXNDC12, TYMS, UAP1, UBE2J1, UBXN4, UFM1, ULBP3, UQCRB, UTS2R, VEGFA, VSIG1, VSIR, WFDC10B, XG, YIPF6, YWHAQ, YWHAZ, ZNRF3

Column: 41467_2023_38682_MOESM15_ESM.xlsx-Figure_1E-Unnamed_0
Genes (13): APP, ASGR1, FABP4, FABP5, FKBP4, HBEGF, HGF, IL1RN, IL6, LBP, LEP, RARRES2, SNCG

Column: 41467_2023_38682_MOESM15_ESM.xlsx-Figure_1H-Unnamed_0
Genes (51): ACTA2, ADAMTS16, ADM, AMBP, CCN3, CD27, CDCP1, CHRDL1, COLEC12, CST3, CXCL10, CXCL9, DTX3, EFEMP1, FAM3C, FLT3LG, GDF15, GFAP, GFRA1, GUCA2A, HAVCR1, IGFBP4, IL18BP, JAM2, KLK4, LAMP3, LAYN, LTBP2, MLN, MMP7, MSR1, NBL1, NPDC1, OGN, PGF, PIK3IP1, REG1A, REG1B, RSPO3, SCARA5, SCARB2, SCARF2, SFRP1, SORCS2, TFF1, TGFBR2, TNFRSF10A, TNFRSF10B, TNFRSF11B, TREM2, WFDC2

Column: 41467_2023_38682_MOESM15_ESM.xlsx-Figure_3B-protein; 41467_2023_38682_MOESM15_ESM.xlsx-Figure_3C-protein
Genes (5): CXCL10, CXCL11, CXCL9, IFNG, IL12B

Column: 41467_2023_38682_MOESM15_ESM.xlsx-Figure_4A-Unnamed_0
Genes (101): ADM, AIF1, ANXA11, ANXA3, APEX1, ATOX1, AXIN1, C2, CCL20, CD160, CD300C, CD300E, CD5, CD74, CD83, CDCP1, CDKN2D, CEACAM8, CIAPIN1, CLMP, CORO1A, CRACR2A, CSTB, CXCL10, CXCL9, DAB2, DBNL, DLL1, DNAJA2, DNMBP, DSC2, EFNA1, EFNA4, EGF, ERBIN, F7, FADD, FGR, FKBP5, FYB1, GP6, GRN, GZMA, HAVCR2, HGF, ICA1, ICAM1, IFNG, IGFBP4, IL18BP, IL32, IPCEF1, IRAK1, LAIR1, LBR, LGALS9, MAP3K5, MESD, MMP8, MNDA, MPO, MSRA, NFATC1, NFKBIE, OSM, PAG1, PDCD1, PDLIM7, PILRA, PPP1R12A, PRDX5, PTPN1, REG1A, REG1B, SAMD9L, SCAMP3, SERPINB1, SIGLEC1, SIGLEC6, SNAP23, SNAP29, STK4, STX8, TACC3, TBCB, TMSB10, TNF, TNFRSF10A, TNFRSF10B, TNFRSF13B, TNFRSF1A, TNFRSF1B, TNFRSF4, TNFRSF6B, TNFRSF8, TNFRSF9, TNFSF13B, TREM2, WARS1, YES1, ZBTB17

Column: 41467_2023_38682_MOESM15_ESM.xlsx-Figure_S7-protein
Genes (74): AIF1, ANXA11, ANXA3, AXIN1, CA14, CCL20, CD300C, CD300E, CD5, CD74, CD83, CDCP1, CDKN2D, CLEC14A, CRACR2A, CXCL10, CXCL9, DAB2, DBNL, DNAJA2, DNMBP, DSC2, EFNA4, ERBIN, FADD, FKBP5, FYB1, GHRL, GPC1, GRN, GZMA, HAVCR2, HGF, ICA1, ICAM1, IFNG, IGFBP4, IL18BP, IL32, ITGA11, ITGAV, LBR, LGALS9, MAP3K5, MATN3, MESD, MMP8, MNDA, MPO, MSRA, NFATC1, NTRK3, PAG1, PPP1R12A, PTPN1, SAMD9L, SCAMP3, SERPINB1, SNAP23, SNAP29, STK4, STX8, TNF, TNFRSF10A, TNFRSF10B, TNFRSF13B, TNFRSF1A, TNFRSF1B, TNFRSF4, TNFRSF8, TNXB, TREM2, WARS1, YES1

Column: 41467_2023_38682_MOESM15_ESM.xlsx-Figure_S9-protein
Genes (12): CCL7, CXCL10, CXCL11, CXCL9, IFNG, IL12B, IL6, LAMP3, MNDA, RIGI, SAMD9L, TNF

Column: 41467_2023_38682_MOESM4_ESM.xlsx-Sheet1-Supplementary_Data_S2_Normalized_Protein_Expression_NPX_matrix_of_the_serum_Olink_explore_panel_per_sample
Caption: analyzed the serum proteome using the Olink Explore 1536 panel (see Methods, supplemental Data S**2**)  Supplementary Data 2
Genes (1451): AARSD1, ABHD14B, ABL1, ACAA1, ACAN, ACE2, ACOX1, ACP5, ACP6, ACTA2, ACTN4, ACVRL1, ACY1, ADA, ADA2, ADAM15, ADAM22, ADAM23, ADAM8, ADAMTS13, ADAMTS15, ADAMTS16, ADAMTS8, ADCYAP1R1, ADGRB3, ADGRE2, ADGRG1, ADGRG2, ADH4, ADM, AFP, AGER, AGR2, AGR3, AGRN, AGRP, AGXT, AHCY, AHSP, AIF1, AIFM1, AK1, AKR1B1, AKR1C4, AKT1S1, AKT3, ALCAM, ALDH1A1, ALDH3A1, ALPP, AMBN, AMBP, AMFR, AMIGO2, AMN, AMY2A, AMY2B, ANG, ANGPT1, ANGPT2, ANGPTL1, ANGPTL2, ANGPTL3, ANGPTL4, ANGPTL7, ANKRD54, ANPEP, ANXA10, ANXA11, ANXA3, ANXA4, ANXA5, AOC1, AOC3, APBB1IP, APEX1, APLP1, APOH, APOM, APP, APRT, AREG, ARG1, ARHGAP1, ARHGAP25, ARHGEF12, ARID4B, ARNT, ARSA, ARSB, ART3, ARTN, ASAH2, ASGR1, ATF2, ATG4A, ATOX1, ATP5IF1, ATP5PO, ATP6AP2, ATP6V1D, ATP6V1F, ATXN10, AXIN1, AXL, AZU1, B4GALT1, B4GAT1, BACH1, BAG3, BAG6, BAIAP2, BAMBI, BANK1, BAX, BCAM, BCAN, BCL2L11, BCR, BGN, BID, BIN2, BIRC2, BLMH, BLVRB, BMP4, BMP6, BOC, BPIFB1, BRK1, BSG, BST1, BST2, BTC, BTN2A1, BTN3A2, C19orf12, C1QA, C1QTNF1, C2, C2CD2L, C4BPB, CA1, CA11, CA12, CA13, CA14, CA2, CA3, CA4, CA5A, CA6, CA9, CALB1, CALB2, CALCA, CALCOCO1, CAMKK1, CANT1, CAPG, CARHSP1, CASP1, CASP10, CASP2, CASP3, CASP8, CBLIF, CBLN4, CC2D1A, CCDC80, CCL11, CCL13, CCL14, CCL15, CCL16, CCL17, CCL18, CCL19, CCL2, CCL20, CCL21, CCL22, CCL23, CCL24, CCL25, CCL26, CCL27, CCL28, CCL3, CCL4, CCL5, CCL7, CCL8, CCN1, CCN2, CCN3, CCN4, CCN5, CCS, CCT5, CD109, CD14, CD160, CD163, CD164, CD177, CD1C, CD200, CD200R1, CD207, CD209, CD22, CD244, CD27, CD274, CD276, CD28, CD2AP, CD300C, CD300E, CD300LF, CD300LG, CD302, CD33, CD34, CD38, CD4, CD40, CD40LG, CD46, CD48, CD5, CD55, CD58, CD59, CD6, CD63, CD69, CD70, CD74, CD79B, CD83, CD84, CD8A, CD93, CD99, CD99L2, CDC27, CDC37, CDCP1, CDH1, CDH15, CDH17, CDH2, CDH3, CDH5, CDH6, CDHR1, CDHR2, CDHR5, CDKN1A, CDKN2D, CDNF, CDON, CDSN, CEACAM1, CEACAM21, CEACAM3, CEACAM5, CEACAM8, CEBPB, CELA3A, CEP164, CEP20, CEP43, CEP85, CERT1, CES1, CES2, CES3, CETN2, CFC1, CGA, CGREF1, CHAC2, CHEK2, CHGB, CHI3L1, CHIT1, CHL1, CHMP1A, CHRDL1, CHRDL2, CIAPIN1, CKAP4, CLC, CLEC10A, CLEC11A, CLEC14A, CLEC1A, CLEC1B, CLEC4A, CLEC4C, CLEC4D, CLEC4G, CLEC5A, CLEC6A, CLEC7A, CLIP2, CLMP, CLPP, CLPS, CLSPN, CLSTN1, CLSTN2, CLTA, CLUL1, CNDP1, CNPY2, CNPY4, CNST, CNTN1, CNTN2, CNTN3, CNTN4, CNTN5, CNTNAP2, COL18A1, COL1A1, COL4A1, COL6A3, COL9A1, COLEC12, COMP, COMT, COPE, CORO1A, COX5B, CPA1, CPA2, CPB1, CPE, CPM, CPPED1, CPVL, CPXM1, CR2, CRACR2A, CRADD, CREG1, CRELD2, CRH, CRHBP, CRHR1, CRIM1, CRIP2, CRIPTO, CRISP2, CRKL, CRLF1, CRNN, CRTAC1, CRTAM, CRX, CSF1, CSF2RA, CSF3, CST3, CST5, CST6, CST7, CSTB, CTF1, CTRB1, CTRC, CTSB, CTSC, CTSD, CTSF, CTSH, CTSL, CTSO, CTSS, CTSV, CTSZ, CX3CL1, CXADR, CXCL1, CXCL10, CXCL11, CXCL12, CXCL13, CXCL14, CXCL16, CXCL17, CXCL3, CXCL5, CXCL6, CXCL8, CXCL9, DAB2, DAG1, DAPP1, DARS1, DBI, DBNL, DCBLD2, DCN, DCTN1, DCTN2, DCTN6, DCTPP1, DCXR, DDAH1, DDC, DDR1, DECR1, DFFA, DGKZ, DIABLO, DKK1, DKK3, DKK4, DKKL1, DLK1, DLL1, DNAJA2, DNAJB1, DNAJB8, DNER, DNMBP, DNPH1, DOK2, DPEP1, DPEP2, DPP10, DPP4, DPP6, DPP7, DPT, DPY30, DRAXIN, DRG2, DSC2, DSG2, DSG3, DSG4, DTX3, DUOX2, DUSP3, EBAG9, ECE1, EDA2R, EDAR, EDIL3, EFEMP1, EFNA1, EFNA4, EGF, EGFL7, EGFR, EGLN1, EIF4B, EIF4EBP1, EIF4G1, EIF5A, ELOA, ENAH, ENG, ENO1, ENO2, ENPP2, ENPP5, ENPP7, ENTPD2, ENTPD5, ENTPD6, EPCAM, EPHA1, EPHA10, EPHA2, EPHB4, EPHB6, EPHX2, EPO, EPS8L2, ERBB2, ERBB3, ERBB4, ERBIN, EREG, ERP44, ESAM, ESM1, EZR, F11R, F2R, F3, F7, F9, FABP1, FABP2, FABP4, FABP5, FABP6, FABP9, FADD, FAM3B, FAM3C, FAP, FAS, FASLG, FBP1, FCAR, FCER2, FCGR2A, FCGR2B, FCGR3B, FCN2, FCRL1, FCRL2, FCRL3, FCRL5, FCRL6, FCRLB, FEN1, FES, FETUB, FGF19, FGF2, FGF21, FGF23, FGF5, FGFBP1, FGFR2, FGR, FHIT, FIS1, FKBP1B, FKBP4, FKBP5, FKBP7, FLI1, FLRT2, FLT1, FLT3, FLT3LG, FLT4, FMNL1, FMR1, FOLR1, FOLR2, FOLR3, FOSB, FOXO1, FOXO3, FRZB, FST, FSTL3, FUCA1, FURIN, FUS, FUT8, FXN, FXYD5, FYB1, GAL, GALNT10, GALNT2, GALNT3, GALNT7, GAS6, GBP2, GBP4, GCG, GCNT1, GDF15, GDF2, GDNF, GFAP, GFER, GFOD2, GFRA1, GFRA2, GFRA3, GGA1, GGH, GGT1, GGT5, GH1, GH2, GHRHR, GHRL, GKN1, GLB1, GLO1, GLOD4, GLRX, GLT8D2, GMPR, GNE, GNLY, GOLM2, GOPC, GP1BA, GP2, GP6, GPA33, GPC1, GPC5, GPKOW, GPNMB, GPR37, GRAP2, GRK5, GRN, GRPEL1, GSAP, GSTA1, GSTA3, GSTP1, GUCA2A, GUSB, GYS1, GZMA, GZMB, GZMH, HAGH, HAO1, HARS1, HAVCR1, HAVCR2, HBEGF, HBQ1, HCLS1, HDGF, HEBP1, HEXIM1, HGF, HGS, HK2, HMBS, HMOX1, HMOX2, HNMT, HNRNPK, HPCAL1, HPGDS, HS3ST3B1, HS6ST1, HSD11B1, HSP90B1, HSPA1A, HSPB1, HSPB6, HSPG2, HTRA2, HYAL1, HYOU1, ICA1, ICAM1, ICAM2, ICAM3, ICAM4, ICAM5, ICOSLG, IDI2, IDS, IDUA, IFNG, IFNGR1, IFNGR2, IFNL1, IFNLR1, IGF1R, IGF2R, IGFBP1, IGFBP2, IGFBP3, IGFBP4, IGFBP6, IGFBP7, IGFBPL1, IGSF3, IGSF8, IKBKG, IKZF2, IL10, IL10RA, IL10RB, IL11, IL12B, IL12RB1, IL13, IL13RA1, IL15, IL15RA, IL16, IL17A, IL17C, IL17D, IL17F, IL17RA, IL17RB, IL18, IL18BP, IL18R1, IL18RAP, IL19, IL1A, IL1B, IL1R1, IL1R2, IL1RAP, IL1RN, IL2, IL20, IL20RA, IL22RA1, IL24, IL2RA, IL2RB, IL32, IL33, IL33R, IL34, IL36R, IL3RA, IL4, IL4R, IL5, IL5RA, IL6, IL6R, IL6ST, IL7, IL7R, ILKAP, IMPA1, ING1, INHBC, INPP1, INPPL1, IPCEF1, IQGAP2, IRAG2, IRAK1, IRAK4, ISLR2, ISM1, ITGA11, ITGA5, ITGA6, ITGAM, ITGAV, ITGB1, ITGB1BP1, ITGB1BP2, ITGB2, ITGB5, ITGB6, ITGB7, ITIH3, ITM2A, IVD, JAM2, JCHAIN, JUN, KAZALD1, KCNIP4, KDR, KEL, KIFBP, KIR2DL3, KIR3DL1, KIRREL2, KIT, KITLG, KLB, KLK1, KLK10, KLK11, KLK12, KLK13, KLK14, KLK4, KLK6, KLK8, KLRB1, KLRD1, KRT14, KRT18, KRT19, KRT5, KYAT1, KYNU, L1CAM, LACTB2, LAG3, LAIR1, LAIR2, LAMA4, LAMP2, LAMP3, LAP3, LAT, LAT2, LAYN, LBP, LBR, LCN2, LDLR, LEFTY2, LEP, LEPR, LGALS1, LGALS3, LGALS4, LGALS8, LGALS9, LGMN, LHB, LHPP, LIF, LIFR, LILRA2, LILRA5, LILRB1, LILRB2, LILRB4, LILRB5, LPCAT2, LPL, LPO, LRIG1, LRP1, LRP11, LRPAP1, LRRC25, LRRN1, LSM1, LSP1, LTA, LTA4H, LTBP2, LTBP3, LTBR, LTO1, LXN, LY6D, LY75, LY9, LY96, LYAR, LYN, LYPD1, LYPD3, LYPD8, MAD1L1, MAEA, MAGED1, MANF, MANSC1, MAP2K6, MAP3K5, MAP4K5, MAPK9, MAPT, MARCO, MASP1, MATN2, MATN3, MAVS, MAX, MB, MCAM, MCFD2, MDGA1, MDK, MED18, MEGF10, MEGF9, MEP1B, MEPE, MERTK, MESD, MET, METAP1, METAP1D, METAP2, MFAP3, MFAP5, MFGE8, MGLL, MGMT, MIA, MIF, MILR1, MITD1, MLN, MME, MMP1, MMP10, MMP12, MMP13, MMP3, MMP7, MMP8, MMP9, MNDA, MOG, MPHOSPH8, MPI, MPIG6B, MPO, MRPL46, MSLN, MSMB, MSR1, MSRA, MSTN, MTPN, MUC13, MUC16, MVK, MYO9B, MYOC, MZB1, MZT1, NAAA, NADK, NAMPT, NBL1, NBN, NCAM1, NCAM2, NCAN, NCF2, NCK2, NCLN, NCR1, NCS1, NDRG1, NDUFS6, NECTIN2, NECTIN4, NEFL, NELL1, NELL2, NFASC, NFATC1, NFATC3, NFKBIE, NGF, NID1, NID2, NINJ1, NME3, NMNAT1, NOMO1, NOS1, NOS3, NOTCH1, NOTCH3, NPDC1, NPM1, NPPB, NPPC, NPTN, NPTX1, NPTXR, NPY, NRCAM, NRP1, NRP2, NRTN, NSFL1C, NT5C3A, NT5E, NTF3, NTF4, NTRK2, NTRK3, NUB1, NUCB2, NUDC, NUDT2, NUDT5, NXPH1, OBP2B, ODAM, OGFR, OGN, OLR1, OMD, OMG, OPTC, OSCAR, OSM, OSMR, OXT, P4HB, PADI2, PADI4, PAEP, PAG1, PAK4, PAM, PAMR1, PAPPA, PARK7, PARP1, PBLD, PCDH1, PCDH17, PCOLCE, PCSK9, PDCD1, PDCD1LG2, PDCD5, PDCD6, PDGFA, PDGFB, PDGFC, PDGFRA, PDGFRB, PDLIM7, PDP1, PEAR1, PEBP1, PECAM1, PFDN2, PFKFB2, PGF, PGLYRP1, PHOSPHO1, PI3, PIGR, PIK3AP1, PIK3IP1, PILRA, PILRB, PKLR, PLA2G10, PLA2G15, PLA2G1B, PLA2G2A, PLA2G4A, PLA2G7, PLAT, PLAU, PLAUR, PLIN1, PLIN3, PLPBP, PLTP, PLXDC1, PLXNA4, PLXNB2, PLXNB3, PM20D1, PMVK, PNLIPRP2, PNPT1, PODXL, PODXL2, POLR2F, PON2, PON3, PPCDC, PPIB, PPM1A, PPME1, PPP1R12A, PPP1R2, PPP1R9B, PPP3R1, PPY, PQBP1, PRCP, PRDX1, PRDX3, PRDX5, PRDX6, PREB, PRELP, PRKAB1, PRKAR1A, PRKCQ, PRKRA, PRL, PROC, PROK1, PRSS2, PRSS27, PRSS8, PRTFDC1, PRTG, PRTN3, PSG1, PSIP1, PSMA1, PSMD9, PSME1, PSME2, PSMG3, PSPN, PSRC1, PTEN, PTGDS, PTH1R, PTK7, PTN, PTPN1, PTPN6, PTPRF, PTPRM, PTPRN2, PTPRS, PTS, PTX3, PVALB, PVR, PXN, QDPR, QPCT, RAB37, RAB6A, RAB6B, RABEPK, RABGAP1L, RAD23B, RANGAP1, RARRES1, RARRES2, RASA1, RASSF2, RBKS, RBP2, RBP5, RCOR1, REG1A, REG1B, REG3A, REG4, RELT, REN, RET, RETN, RGMA, RGMB, RGS8, RHOC, RIGI, RILP, RNASE3, RNASET2, RNF41, ROBO1, ROBO2, ROR1, RP2, RRM2, RRM2B, RSPO1, RSPO3, RTBDN, RTN4R, RUVBL1, RWDD1, S100A11, S100A12, S100A16, S100A4, S100P, SAMD9L, SCAMP3, SCARA5, SCARB1, SCARB2, SCARF1, SCARF2, SCG2, SCG3, SCGB1A1, SCGB3A2, SCGN, SCLY, SCP2, SCRN1, SDC1, SDC4, SELE, SELP, SELPLG, SEMA3F, SEMA4C, SEMA4D, SEMA7A, SEPTIN9, SERPINA11, SERPINA12, SERPINA9, SERPINB1, SERPINB5, SERPINB6, SERPINB8, SERPINB9, SERPINE1, SESTD1, SETMAR, SEZ6L, SEZ6L2, SF3B4, SFRP1, SFTPA1, SFTPA2, SFTPD, SH2B3, SH2D1A, SHMT1, SIAE, SIGLEC1, SIGLEC10, SIGLEC15, SIGLEC5, SIGLEC6, SIGLEC7, SIGLEC9, SIRPA, SIRPB1, SIRT2, SIRT5, SIT1, SKAP1, SKAP2, SLAMF1, SLAMF6, SLAMF7, SLAMF8, SLC16A1, SLC27A4, SLC39A14, SLC39A5, SLIT2, SLITRK2, SLITRK6, SMAD1, SMAD5, SMARCA2, SMOC1, SMOC2, SMPD1, SMPDL3A, SNAP23, SNAP29, SNCG, SNX9, SOD1, SOD2, SORCS2, SORD, SORT1, SOST, SPARC, SPARCL1, SPINK1, SPINK4, SPINK5, SPINK6, SPINT1, SPINT2, SPOCK1, SPON1, SPON2, SPP1, SPRY2, SRC, SRP14, SRPK2, SSB, SSC4D, SSC5D, ST3GAL1, ST6GAL1, STAMBP, STAT5B, STC1, STC2, STIP1, STK11, STK24, STK4, STX16, STX4, STX6, STX8, STXBP3, SUGT1, SULT1A1, SULT2A1, SUMF2, SUSD1, SUSD2, TACC3, TACSTD2, TAFA5, TANK, TARBP2, TBC1D17, TBC1D23, TBC1D5, TBCB, TBCC, TBL1X, TCL1A, TCL1B, TCN2, TDRKH, TEK, TFF1, TFF2, TFF3, TFPI, TFPI2, TFRC, TGFA, TGFB1, TGFBI, TGFBR2, TGFBR3, TGM2, THBD, THBS2, THBS4, THOP1, THPO, THY1, TIA1, TIE1, TIGAR, TIMD4, TIMP1, TIMP3, TIMP4, TINAGL1, TJAP1, TLR3, TMPRSS15, TMPRSS5, TMSB10, TNC, TNF, TNFAIP8, TNFRSF10A, TNFRSF10B, TNFRSF10C, TNFRSF11A, TNFRSF11B, TNFRSF12A, TNFRSF13B, TNFRSF13C, TNFRSF14, TNFRSF19, TNFRSF1A, TNFRSF1B, TNFRSF21, TNFRSF4, TNFRSF6B, TNFRSF8, TNFRSF9, TNFSF10, TNFSF11, TNFSF12, TNFSF13, TNFSF13B, TNFSF14, TNNI3, TNR, TNXB, TP53, TP53INP1, TPMT, TPP1, TPPP3, TPSAB1, TPT1, TRAF2, TREM2, TREML2, TRIAP1, TRIM21, TRIM5, TSHB, TSLP, TSPAN1, TST, TXLNA, TXNDC15, TXNDC5, TXNRD1, TYMP, TYRO3, UBAC1, ULBP2, UMOD, USO1, USP8, UXS1, VAMP5, VASH1, VASN, VAT1, VCAM1, VCAN, VEGFA, VEGFC, VEGFD, VIM, VMO1, VNN2, VPS37A, VPS53, VSIG4, VSIR, VSTM1, VSTM2L, VTA1, VTCN1, VWA1, VWC2, VWF, WARS1, WAS, WASF1, WASF3, WFDC12, WFDC2, WFIKKN1, WFIKKN2, WIF1, WNT9A, WWP2, XCL1, XG, XPNPEP2, XRCC4, YES1, YTHDF3, ZBTB16, ZBTB17

Column: 41467_2023_38682_MOESM1_ESM.pdf-149-Unnamed_2
Caption: enrolled in the study. Summary demographics for the cohort are shown in supplemental Table **S1**  Supplementary Information
Genes (11): AIF1, ANXA11, DAB2, FADD, GZMA, IFNG, IGFBP4, MMP8, SNAP23, TNFRSF8, WARS1

Column: 41467_2023_38682_MOESM1_ESM.pdf-149-Unnamed_7
Caption: enrolled in the study. Summary demographics for the cohort are shown in supplemental Table **S1**  Supplementary Information
Genes (11): CCL20, CD5, DBNL, ERBIN, FYB1, HGF, LGALS9, MAP3K5, PAG1, TNF, TREM2

Column: 41467_2023_38682_MOESM1_ESM.pdf-149-Unnamed_12
Caption: enrolled in the study. Summary demographics for the cohort are shown in supplemental Table **S1**  Supplementary Information
Genes (11): ANXA3, CD300E, CD74, DSC2, EFNA4, ICA1, IL18BP, LBR, MPO, PPP1R12A, SERPINB1
